Paper: PMC8636677
Source: Rummagene, which extracts columns of genes from supplementary tables. Genes are given as human symbols even where the study used another organism, and not in the table's order.

Column: fcell-09-756911.nxml--Gene
Caption: represented independent prognostic indicators, which were selected for further exploration of the prognostic pattern (**Table 2**)  Twelve autophagy-related genes are independent prognostic indicators using multivariate Cox regression analysisAPOL1ATG12ATG4ABAK1CAPNS1CCR2CTSDEIF2AK3ITGB1MBTPS2SPHK1ST13
Genes (12): APOL1 ATG12 ATG4A BAK1 CAPNS1 CCR2 CTSD EIF2AK3 ITGB1 MBTPS2 SPHK1 ST13

Column: Table1.XLSX-222_autophagy-related_genes-A_total_of_222_autophagy-related_genes_from_the_HADb_were_identified
Caption: Click here for additional data file
Genes (221): AMBRA1 APOL1 ARNT ARSA ARSB ATF4 ATF6 ATG10 ATG101 ATG12 ATG13 ATG14 ATG16L1 ATG16L2 ATG2A ATG2B ATG3 ATG4A ATG4B ATG4C ATG4D ATG5 ATG7 ATG9A ATG9B ATIC BAG1 BAG3 BAK1 BAX BCL2 BCL2L1 BECN1 BID BIRC5 BIRC6 BNIP1 BNIP3 BNIP3L CALCOCO2 CAMKK2 CANX CAPN1 CAPN10 CAPN2 CAPNS1 CASP1 CASP3 CASP4 CASP8 CCL2 CCR2 CD46 CDKN1A CDKN1B CDKN2A CFLAR CHMP2B CHMP4B CLN3 CTSB CTSD CTSL CX3CL1 CXCR4 DAPK1 DAPK2 DDIT3 DIRAS3 DLC1 DNAJB1 DNAJB9 DRAM1 EDEM1 EEF2 EEF2K EGFR EIF2AK2 EIF2AK3 EIF2S1 EIF4EBP1 EIF4G1 ERBB2 ERN1 ERO1A FADD FAS FKBP1A FKBP1B FOS FOXO1 FOXO3 GAA GABARAP GABARAPL1 GABARAPL2 GAPDH GNAI3 GOPC GRID1 GRID2 HDAC1 HDAC6 HGS HIF1A HSP90AB1 HSPA5 HSPA8 HSPB8 IFNG IKBKB IKBKE IL24 IRGM ITGA3 ITGA6 ITGB1 ITGB4 ITPR1 KIF5B KLHL24 LAMP1 LAMP2 MAP1LC3A MAP1LC3B MAP1LC3C MAP2K7 MAPK1 MAPK3 MAPK8 MAPK8IP1 MAPK9 MBTPS2 MLST8 MTMR14 MTOR MYC NAF1 NAMPT NBR1 NCKAP1 NFE2L2 NFKB1 NKX2-3 NLRC4 NPC1 NRG1 NRG2 NRG3 P4HB PARP1 PEA15 PELP1 PEX14 PEX3 PIK3C3 PIK3R4 PINK1 PPP1R15A PRKAB1 PRKAR1A PRKCD PRKCQ PRKN PTEN PTK6 RAB11A RAB1A RAB24 RAB33B RAB5A RAB7A RAC1 RACK1 RAF1 RB1 RB1CC1 RELA RGS19 RHEB RPS6KB1 RPTOR RUBCN SAR1A SERPINA1 SESN2 SH3GLB1 SIRT1 SIRT2 SPHK1 SPNS1 SQSTM1 ST13 STK11 SUPT20H TBK1 TM9SF1 TMEM74 TNFSF10 TP53 TP53INP2 TP63 TP73 TSC1 TSC2 TUSC1 ULK1 ULK2 ULK3 USP10 UVRAG VAMP3 VAMP7 VEGFA VMP1 WDFY3 WDR45 WDR45B WIPI1 WIPI2 ZFYVE1

Column: Table1.XLSX-28_autophagy-related_genes-A_total_of_28_differentially_expressed_autophagy-related_genes_were_pooled
Caption: Click here for additional data file
Genes (28): ATG9B ATIC BIRC5 BNIP3 CCL2 CDKN2A DAPK2 DLC1 EIF4EBP1 ERBB2 FOS GAPDH GRID1 HSPA5 HSPB8 IFNG IKBKE ITGB4 MAP1LC3C NLRC4 NRG1 NRG3 P4HB PARP1 PPP1R15A PRKCQ PTK6 TMEM74

Column: Table1.XLSX-168_DEGs_based_on_clusters-A_total_of_168_differentially_expressed_genes_between_cluster_1_and_cluster_2
Caption: Click here for additional data file
Genes (168): ARNT ARSA ARSB ATF4 ATF6 ATG10 ATG12 ATG16L1 ATG16L2 ATG2A ATG4A ATG4B ATG4D ATG7 ATG9A ATG9B ATIC BAG3 BAK1 BAX BCL2L1 BECN1 BID BIRC5 BIRC6 BNIP1 BNIP3 CALCOCO2 CAMKK2 CANX CAPN1 CAPN10 CAPN2 CAPNS1 CASP1 CASP3 CASP4 CASP8 CCL2 CCR2 CD46 CDKN1A CDKN2A CFLAR CHMP2B CHMP4B CLN3 CTSD CX3CL1 DAPK1 DAPK2 DDIT3 DIRAS3 DLC1 DNAJB1 DNAJB9 DRAM1 EDEM1 EEF2 EIF2AK2 EIF2AK3 EIF2S1 EIF4EBP1 EIF4G1 ERN1 FADD FAS FKBP1A FKBP1B FOS FOXO1 FOXO3 GABARAP GABARAPL1 GABARAPL2 GAPDH GNAI3 HDAC1 HDAC6 HGS HIF1A HSP90AB1 HSPA5 HSPA8 HSPB8 IFNG IKBKB IKBKE ITGA6 ITGB1 ITGB4 ITPR1 KIF5B LAMP2 MAP1LC3A MAP1LC3B MAP1LC3C MAPK1 MAPK3 MAPK8 MAPK9 MBTPS2 MLST8 MTMR14 MTOR MYC NAF1 NAMPT NCKAP1 NFE2L2 NFKB1 NLRC4 NPC1 P4HB PARP1 PEA15 PELP1 PEX14 PEX3 PINK1 PPP1R15A PRKAR1A PRKCD PRKCQ PTEN PTK6 RAB11A RAB1A RAB24 RAB33B RAB5A RAB7A RAC1 RAF1 RB1 RELA RGS19 RHEB RPS6KB1 RPTOR SAR1A SERPINA1 SESN2 SH3GLB1 SIRT1 SIRT2 SPHK1 ST13 STK11 TBK1 TM9SF1 TNFSF10 TP53 TP73 TSC2 TUSC1 ULK1 ULK2 ULK3 USP10 UVRAG VAMP3 VAMP7 VEGFA WDR45 WIPI1 WIPI2 ZFYVE1

Column: Table1.XLSX-univariate_cox_regression-40_autophagy-related_genes_were_pooled_as_prognostic_factors_using_univariate_cox_regression_analysis_in_GSE72094
Caption: Click here for additional data file
Genes (39): APOL1 ATG10 ATG12 ATG16L2 ATG4A ATIC BAK1 BIRC5 CAPNS1 CCR2 CTSD CX3CL1 DAPK2 DLC1 DRAM1 EEF2K EIF2AK3 EIF2S1 EIF4EBP1 EIF4G1 FADD GAPDH GNAI3 HSPB8 IKBKB IL24 ITGA6 ITGB1 ITGB4 MBTPS2 NAF1 NCKAP1 NLRC4 NRG2 PRKCD RAC1 SIRT2 SPHK1 ST13

Column: Table1.XLSX-multivariate_cox_regression-17_autophagy-related_genes_were_pooled_as_prognostic_factors_using_multiivariate_cox_regression_analysis_in_GSE72094
Caption: Click here for additional data file
Genes (17): APOL1 ATG12 ATG4A BAK1 BIRC5 CAPNS1 CASP1 CCR2 CTSD EIF2AK3 ITGB1 MAP1LC3C MAPK8 MBTPS2 PRKCQ SPHK1 ST13
